Paper: PMC5040715
Source: Rummagene, which extracts columns of genes from supplementary tables. Genes are given as human symbols even where the study used another organism, and not in the table's order.

Column: fphar-07-00353.nxml--Gene
Caption: the TaqMan probes and the allele frequencies in Caucasian individuals are summarized in Table **4**  SNPs analyzed in this studyFCER1AFCER1BFCER1GHNMTDAOHDC
Genes (6): DAO, FCER1A, FCER1G, HDC, HNMT, MS4A2
